Paper: PMC10219094
Gene lists read by software from the paper's tables and supplementary files (Rummagene). Names were converted to human gene symbols, whatever the organism studied; row order is not kept.

Column: ijms-24-09100.nxml--K_Type
Caption: by recombinant TSDs APK09_gp48, APK14_gp49, APK16_gp47, APK37.1_gp49, APK86_gp49, APK127v_gp47, APK128_gp45, respectively, could be identified (**Table 2**)  Cleavage of A. baumannii CPSs with specific TSDsStruc-turesK9K14K16K379K86K127K128
Genes (5): KRT14, KRT16, KRT37, KRT86, KRT9
